Source: Rummagene, which extracts columns of genes from supplementary tables. Genes are given as human symbols even where the study used another organism, and not in the table's order.

Genes (5): BAG6 C6orf47 DNASE1L3 GPANK1 PRB3
Column: OpenVetJ-15-6-2715.nxml-Table_1-Groups; OpenVetJ-15-6-2715.nxml-Table_2-Groups; OpenVetJ-15-6-2715.nxml-Table_3-Groups

Paper: PMC12451138
